Paper: PMC11583646
Gene lists read by software from the paper's tables and supplementary files (Rummagene). Names were converted to human gene symbols, whatever the organism studied; row order is not kept.

Column: 12874_2024_Article_2411.nxml-Table_3-Combination
Genes (11): BBS9, C12orf57, C2, C3, C4A, C5, C6, C7, C9, PLAC8, SUPT20H
